Paper: PMC9359743 (part 2 of 2)
Gene lists read by software from the paper's tables and supplementary files (Rummagene). Names were converted to human gene symbols, whatever the organism studied; row order is not kept.

Column: can-21-2161_suppl_table_3_suppst3.xlsx-RNAseq_pGK_shL2A_GNS166-Unnamed_2
Caption: Click here for additional data file
Genes (2066): KLF15, ZNF425, SRRM5, VCAM1, C9orf152, RASGRF2, DHRS2, STEAP3, PTPRE, SNX31, TSPAN14, DNAI7, TRA2A, SLC6A6, EZR, AKNA, BIRC5, CNTN1, MICALL1, IL1B, CPNE9, NFAM1, PNPLA3, ARHGAP33, H2BC6, STEAP1, CCDC121, NFKB2, CCDC134, ZBTB8B, EFNB3, CDT1, CHRNA6, MEP1B, MOV10L1, FLT3, FADS3, BIK, HERC6, HID1, NRBP2, ZNF773, SCG2, CELSR2, S100P, LUM, ALDH4A1, BLACAT1, VIP, MMP14, AQP10, CSDC2, MAFA, ENHO, HTR3E, PRKN, RNH1, RIPOR3, LNP1, TARS1, LEKR1, RORC, LAPTM4B, MIS12, CARHSP1, H2AC6, KLHL32, STK32A, SCD, FAM184A, PLAC8L1, ADAMTS12, PABIR2, HCN4, FUT8, NDUFS5, VPS11, NECTIN4, TEKT3, MEIG1, TGFBI, NXF3, FHAD1, BUB1B, THBS1, LEMD1, DHCR7, CAPS, NES, AKAP3, SGCG, JDP2, MLKL, COL1A1, IRAG2, ANKRD31, PPM1H, PALM, KLHDC1, SH2D3C, LFNG, ZBTB49, KCNN1, COL21A1, AMMECR1, GATA4, CSRP1, FAM169A, TPCN1, CALCB, RASD2, RUNX1, DNAI4, AFTPH, EMID1, PGA5, KIF3C, NIBAN3, ITGB3, MPZL3, RFTN2, AMIGO2, BRAF, HSCB, FNIP1, SOWAHD, DPP3, CNGB1, RIMBP3C, AFAP1, NEURL1, UCP1, ENPP6, CCR4, LVRN, DNAJC22, KCNH7, MMP27, CDHR1, GLI2, INTS12, PLAAT4, COLQ, TTYH3, TMEM31, IFIH1, PERP, BFAR, CDYL2, CKB, GPRC5C, UBE2C, MYRFL, TACR1, TRIM67, PLAT, SLC19A1, GZMM, PROSER2, PTMS, LRIG1, SH3TC2, UBQLNL, ZFP82, NUDT4B, NHSL2, CISH, SESN2, ENDOU, QPRT, TUBA1B, PI3, ANO9, BCO1, GLIPR1, ITGAV, FN1, KIF6, CTSF, NR5A2, ADAP1, DNAH3, CKMT1A, KIAA1755, ADAM19, RDH5, ZBBX, COL4A6, CTNNBIP1, PEX12, CA12, DGKG, TUBA1C, CENPE, TTLL1, NPPC, RHOJ, KDM4D, SNAP25, NEURL2, EHMT1, PKD1L3, ADAM23, PARM1, MCAM, SCARB1, CD44, SELENON, FCGR2A, ABHD2, GFRA1, CDH11, SLC5A3, HSPG2, SLC43A2, SAXO1, PRKAR2A, ZNF267, CCDC174, RNF170, SNED1, DNAH8, RASGRP1, ZNF721, IDI1, ZCCHC8, H2BC15, MATN3, KIT, BEAN1, ZNF20, KCNJ16, BBS12, IRGM, PARVB, ITGA6, SCARA3, USP44, NLRP14, B3GALT5, SNAPC1, SHISAL1, PDGFA, KLF11, PCDHB13, SPA17, SARDH, LRIF1, TRIB2, TTF2, ESPL1, ZSCAN12, RIBC2, LTBP4, MAP7D2, SBSN, COXFA4L2, ZNF233, CDH4, TGFB2, KIF18B, ARSD, CCDC181, JCAD, IGFBP4, APP, LAMP2, CCDC17, ZNF136, HGSNAT, KCNQ4, LPCAT2, CCDC160, RPN2, CCDC92B, S100B, ADAMTS15, SLC4A5, ZNF610, NPC1L1, MOAP1, PHTF2, ROBO2, EBP, TGFA, ZBED8L, MET, FBLIM1, CACNA1H, G6PD, CASP5, APMAP, GCSH, KCNJ4, HRC, MAP3K5, PLCL1, VENTX, EXT2, CENPW, SCNN1A, TRIL, ARPIN, TGM5, NPIPB6, SPAAR, SLX4, LGALS1, ZNF256, NFKBIB, ZNF92, NPIPB8, LIPA, CEBPB, TRIM72, SSBP4, CECR2, SIAE, YARS1, ATG4A, BRCC3, NUPR1, ARHGEF4, SIRT4, AP5Z1, SEMA6A, CHMP3, TDRD7, IL11, KLHL24, RNF141, KCNS1, TMSB4X, CMBL, FGF1, COL19A1, CDC14A, SPMAP2L, GLI1, CDH10, YPEL2, LSMEM1, TMEM196, XPA, ESAM, LIMS2, CNTFR, PFKP, NDC1, CATSPERD, DUSP23, SORCS3, CALU, OTUD1, RPL22, KCNQ5, SLC26A9, C5orf34, SNAP91, PIWIL2, FGFBP3, SUMF2, RGS12, MYL6, ANXA6, SDC1, ZNF571, KIF2C, EHBP1L1, PLSCR2, PLOD1, ACLY, ASIC1, GATA2, PCDH1, CXCL11, RBP4, UGT8, STMND1, HSPB9, IRX3, FRMD5, MYH7, ALDH1A1, CFAP43, EFR3B, TET3, SLC5A2, CES3, TNNC1, SLC9A5, SYNJ2, ARRDC4, SDC3, ZGLP1, BMP8B, KCNMB2, H4C8, METTL24, GET4, THY1, KCTD4, ODAD4, DNAAF1, C1GALT1C1, SLC7A9, APLF, APBA3, ST8SIA2, KRT14, MARVELD1, LMO2, CNN2, TMT1B, ZNF709, TNFAIP3, ZNF461, FCGR1A, FLG2, CORO1C, ABI3, TMEM37, EPC1, IMPA2, CDCA3, ZBTB2, CD302, CCL5, GTF2H1, ARHGAP22, PPP1R13B, CCN2, TTC9B, ENDOG, WDSUB1, TMEM109, HRAS, LEFTY1, RABEP2, SLC2A1, ZNF214, COL4A2, KDM6A, CETP, PLPPR5, RDH12, SUSD2, B4GALT1, NFATC1, CIB2, PCK2, SYN1, DPH6, PLEKHF1, KANSL1L, RAB25, FOXA3, LOC122539214, PRKCH, FAAH2, PPM1D, SPACDR, SLC9A3, ECE1, MCEE, HRH3, CD24, HSPBAP1, ATOH8, CASS4, TNS1, SYP, PCDHB11, SPCS3, MACF1, APLN, LRRC4, FBN1, PARP1, IL5, ZNF878, ANGPT4, CALM3, ASPH, IL32, LHX5, H2BC18, PODXL, SCD5, ZFP36L1, ACTG2, FAM227A, SPATA4, CCL13, TRMT13, INSC, CAPNS2, USP5, CDH8, ULK4, S100A6, FZD4, GABARAP, TSLP, YAF2, GRHL1, BST1, ATP4A, SPATA17, CERK, ANO1, AOC3, ZNF467, ANTXR1, DEF6, IGFBP5, FUT1, ERG28, CYB5R3, SV2A, LRRC39, SOX3, SNN, PPIL2, MMP13, MASP1, ADRA2A, PTPRZ1, ZNF296, TTC24, MMP15, MATCAP1, EFEMP1, COL22A1, PLA2G4C, DNAH5, NSUN6, GREB1, H4C3, CLYBL, NEURL3, ZNF707, CADM1, MAK, TBC1D22B, ARHGEF16, ERGIC3, PSMB11, GM2A, EFCAB5, FAABTP, CYBC1, EEIG2, TNFSF4, C1QL1, CPQ, CHRM4, CNKSR1, DNAJB9, PPFIBP2, ERLIN2, MYLIP, MMP24OS, GPR39, FIBCD1, TYW5, ACBD7, MGST3, TMEM117, GRB7, H1-6, TMEM151A, RAC3, TAGLN2, GPR83, CHRNB2, TMEM216, PPFIA2, OVCH1, KLHL27, VOPP1, IGSF3, PER2, ADD2, CLU, PPM1F, DRD2, PCDHGA9, TRIM29, TNFSF9, DYSF, WDR1, TMEM232, FCAMR, RIPPLY3, SUSD5, TDRD12, CFAP221, FAM209B, WNT7B, EXTL1, ZNF408, AHCY, THAP2, DSG2, FBXO39, DBP, NNT, CDKN2AIP, TNFRSF21, FBXO28, PPP1R3C, RAD9B, PCDHGC4, MYL1, ARL14EPL, SLC29A4, SLC6A20, ZSWIM9, FSD2, MAPK8IP2, COL5A2, RAB3IL1, NTM, GRIA4, FSD1L, SDSL, GADD45B, SPEG, ASXL3, SLC22A1, RBM24, MLLT3, SCN11A, SLC6A12, DLGAP5, TPST2, ERV3-1, FBXO6, GPC6, NFYA, KLRG2, CFAP141, KNSTRN, KLHDC7A, MGAT5, CCDC167, FRMD8, LAPTM5, LONRF3, TRIT1, EPB41L4B, COL25A1, YY1AP1, COL14A1, ZNF253, TMEM47, NAALADL2, ATP6V0E2, ERMP1, FASN, RHEBL1, NCALD, ZNF155, COL5A3, SLC66A3, NUTM1, RB1, PCDHB8, CRYGS, PCLAF, ARL4C, TRIP13, DDB2, FSBP, TRIOBP, TSPAN19, HAS3, L1CAM, H2BC17, VMAC, SLC13A3, SH3BGRL, ZNF316, PTK6, NFKBIE, PRSS12, RDH16, PLEKHS1, TBX4, CD300LB, APOD, FAM186B, TCEAL7, BSN, TMEM89, GAGE10, DDR2, GNPTAB, KLC3, PTK7, RSPH1, TRPC4, LYZ, ADCY1, CREBRF, SNTB1, PTGER3, SYT4, CHST7, CD63, CENPF, WIF1, CYB5R2, AXDND1, DPYSL3, SACK1C, SERTM1, PLCXD2, BMERB1, DNPH1, SLIT3, SLC44A5, PIWIL4, C6orf52, PHGDH, PCDH18, NMUR2, HELT, STOX1, ZNF134, PDK3, GAS6, LPXN, SVEP1, ELF3, CCDC80, MKI67, LRRC8D, OVGP1, TBKBP1, ECT2L, PPP1R14A, TMEM151B, LRRC37B, TIMELESS, PYGM, ADAMTSL1, POPDC2, ASPRV1, TBX2, TNC, IFNB1, CAMKV, KIAA1549L, GYG2, INSM1, VCP, ZIC5, AHNAK2, TBC1D30, ZNF77, PDX1, SACS, C14orf132, FLNB, MMP3, ING3, DKK1, ELAVL3, NDUFA7, PLS3, ZNF488, FCRLB, DNAH12, LDHA, DMGDH, TGFB1, INCENP, NUCB1, ZNF442, ELOVL6, RARG, HSD17B4, TMPRSS12, TENM4, BTBD17, XBP1, H4C14, DCC, CD9, AZIN2, GALNT5, APOBEC3C, MRC1, C19orf18, PCYOX1, LOXL2, C1orf56, PRR11, OASL, RP9, ZNF304, NCS1, DACH1, TECTA, C2orf42, CCDC73, IFNL1, SGO2, ZNF555, FAP, PLEC, TF, FBXO32, ADAM12, NXPH4, KCNG1, TMEM198, KCNT2, CA9, GAPDH, SCAND3, ANKRD63, TSPAN2, TIMP2, CD300C, NCAPH, RAET1L, CRTAP, TMEM40, NDRG2, SPAG5, KCNJ9, NTRK2, CLDN6, FGF19, CD164L2, ZNF671, CLDN10, METTL25B, FADS1, COL24A1, MYCBP, SEZ6L2, NT5DC3, MAVS, COL7A1, CBX4, ST6GALNAC5, CTTNBP2, XKR7, LRRC61, SMAD6, TK2, MKX, LOXL1, CCDC81, CD109, SLC30A10, MYCBPAP, BLM, KPNA7, ZC3HAV1, LRP1, TRPV4, FBXL6, FXYD5, IQGAP3, NPIPB9, HYAL2, ZNF823, LRRC4C, OLFML2A, ADNP2, BAG6, BHLHA15, NOL8, NPIPB13, TMEM270, SURF4, CHRDL1, GALNT12, RTP3, CTSB, SHBG, MFAP5, ECI2, PLEK, VCL, PLIN1, ADGRA3, HCLS1, TMEM178A, FSTL1, WNT10A, SYNGR1, KNL1, GNB4, PIK3CD, PCP4L1, FGFR3, CCDC13, ENTPD2, ADAM33, CCND1, PRR20G, NHLH1, SAA1, SLC30A1, TAF1A, CXCL3, CDH2, C1orf116, TAF1D, GLG1, FAM209A, RPA1, SH3GL2, ALDH6A1, OVOL2, HMGA2, FCRLA, ZNF165, TKFC, SLC30A2, COL15A1, ZNF222, GPI, ABCC1, ASB11, ATOX1, RNASE7, PKM, ZMYND12, SPAG1, GUCA1B, MYH9, HAS2, SYCE1L, PIF1, ZC3H12D, RGS4, RCOR2, SLC5A5, HOXC13, CHST6, SLC6A13, NAA16, FOXD3, CCDC9B, HTRA1, APLP2, PPP1R15A, ZNF597, TMEM8B, HSPA12B, GALNT6, LIN28A, XDH, CARMIL3, FAHD2B, PTPRH, ADAMTS16, FREM2, SYT5, G6PC3, MEST, PLP2, GDAP1, CYP4V2, THSD4, KLHL10, ANKRD34B, SLC4A8, H1-2, KCNN2, DEUP1, GSR, CPED1, TMC6, RFPL4A, CH25H, VASH1, CLCA2, CHRM5, SEMA3B, FOLR1, PROS1, TRIML2, ADRA2B, ADM2, FNDC5, SLC16A6, PGM1, PMP22, POMGNT1, BEST2, TIMM44, VWA1, CACNB2, ARHGEF33, LRRC66, LYG1, SFN, PHYHIPL, RERG, LRRC56, MMP2, ANLN, FABP7, MSN, FLG, DNAH10, TAL2, ZNF441, GZF1, BTBD19, FBLL1, H3C12, PLAU, PROKR1, CCDC38, ALDH1B1, OPRL1, CNOT4, FAM90A1, RLIG1, TFEB, IDH2, CCNF, FGF18, IGFBP1, ACSM5, KCNN4, SHC3, CNIH2, ERO1B, FREM1, SEMA3C, PCDH8, NKX2-1, SH3PXD2A, DDX60, CCNB1, TSKU, H1-0, AK9, SGIP1, ZNF416, GALNT2, LEAP2, SCRT1, ATP2B4, CIART, UVRAG, TUBA1A, SLC7A2, GCHFR, TMX1, TSHZ1, ISL2, TOGARAM1, SIRPA, ZNF420, LRRC49, EFNA3, SPATA25, FOXN3, RHOH, PCDHGB2, IL7R, WDR49, NTN4, CDKL3, PFN2, TMPRSS9, IFNL3, NHERF1, CLEC19A, TGM2, OSMR, COL4A5, H2AC25, IGFBPL1, RNF103-CHMP3, FZD6, PLCB4, CFAP20DC, WNT4, RCAN3, GOLM1, CD99L2, ADPRM, ACRBP, NR1D1, CDC42SE2, CFAP57, SORCS2, ADAM32, SHC4, GPS2, TNNC2, ALDH3A2, SDCCAG8, SLC2A13, GRB14, FDPS, ARPP21, IFI30, FREY1, PILRA, CYP51A1, NPIPB2, C11orf97, SRD5A3, POPDC1, STMN4, PRDM16, SLC30A3, SLC16A2, TMEM154, KRABD5, PKP2, ABLIM2, ZNF460, RENBP, MAMLD1, ALDOC, HPX, CACNG4, ARL14EP, GPR37L1, PTHLH, SLC24A2, ZNF44, CENPA, RAB27B, VAT1L, TTLL9, ARHGAP45, ITGA2, UNC5CL, RAB39A, H2AC8, DNM1, JMY, ZNF268, CD82, FAM181B, DOCK1, MAGT1, INSIG1, CCT6B, ZNF585A, DMD, MITD1, TMEM150C, SPARC, TOP2A, PDPN, HRH4, SOX30, CCDC62, HOXC8, BBOX1, VCPKMT, PDCD2L, LIPT1, HIC1, ITGB1, GABBR2, ZFP69B, CD200R1, KANK2, ALB, BCAM, SSH1, MGST1, UCN2, MEGF11, CWH43, LTBP1, RUNDC3B, ZNF23, CD151, SNX10, GPR161, MICAL2, CALCA, COL1A2, RNF224, SLC22A23, PSAP, IRF1, ATP13A5, SCNN1G, HNRNPA3, FRMPD4, DSC3, CEMIP, B4GALNT1, HEATR4, DIO2, ASNS, ZNF211, CEBPG, SIDT1, EPHA2, IL17F, SASH3, FOSL1, NCAN, H4C11, PKIA, IGSF8, AJUBA, HLF, SLCO2A1, LOC112694756, HNRNPA1L3, SUCLG2, ADH4, BRINP1, PCDHB5, RAB26, TXNRD1, RAMP3, GPM6B, ATP1B3, NPTX1, HOXA11, CCNB2, RSRC2, ZSCAN16, DNAI2, LPAR5, RAB7B, C15orf62, RAB33A, HSPA8, TMC8, SELENOT, SH3BGR, GALC, WFDC2, ZMYM5, GJA1, PEX5L, IRF5, TMEM225B, S100A16, TEF, ANKRD65, FAM153A, KIAA0930, DRAXIN, TPGS2, HERC5, PIMREG, LRMDA, LSS, ASAH1, COLEC11, PPP1R27, LAMC1, CCDC148, VCAN, ANXA2, ENAM, TTBK1, C19orf38, RCSD1, COL27A1, GRIA2, NSMCE2, PGGHG, CSAG1, PLXNA1, DLGAP3, ATP8B3, GINS4, LYPD5, SLC6A9, FLT4, NRP2, NOXRED1, ERICH2, AMPD1, SERPINE1, GAS2L2, PLCG2, C2CD4B, ZNF14, CD74, ELAVL2, ECM1, COL11A1, IL17RE, PLEKHB1, CCDC66, DIPK1A, TXNIP, MYLK, KIF20A, MICU3, PXT1, ACTB, LAMB1, ACP3, JAM2, SOX7, BHLHE41, MYL9, PLXDC2, SLC4A4, PRSS53, IGF2BP1, PDE1C, IGF1R, SYDE2, H4C4, RND1, LRP8, GDF7, IFNE, SPX, CNN3, ACTN4, CWC25, EVX2, CD300A, GOT1, TMEM71, GGH, P3H1, ALOXE3, SSUH2, GDF11, PRSS23, ADORA2B, HGFAC, NLGN4X, LOC124900286, CLMB, RGS7, CYP1A1, MTCL2, RUFY4, BEST1, ITGA7, COL6A1, FAT1, STIMATE-MUSTN1, SNCG, CGRRF1, KCNC4, LPCAT1, GANAB, PTGS1, CCL26, FOXF2, CRABP2, BNIP5, ATP11A, SOWAHA, KLRD1, PPP1R21, PAIP2B, RASSF2, HYAL1, GCM1, ZNF385C, CD34, SOCS2, UAP1L1, SH3PXD2B, CPO, PRSS35, MAGEB17, CHRNA4, AFG2B, SLC20A2, SORBS2, FGG, CSMD3, NID1, RUMY2, FLCN, FBXL8, COL18A1, RBBP7, EMC9, FMN1, WDR83, TRUB1, FSCN3, KCNIP4, KCNB1, P2RX5, MELTF, ELN, KLF10, TMEM44, SLC7A14, ALDOB, YBX2, GRHL2, PYGB, RUMY1, GBA3, ABCC3, RAB9A, TEKT1, CNFN, ACTN2, CD276, CPA4, COL6A2, BEX2, LBH, ITGB5, TTC21A, FAT3, TMEM35A, PHF1, ALLC, LRRN3, LOC124902694, GFI1, PTTG1, RSKR, VPS37D, HOXA7, PTPRJ, TBCD, KLF4, HSD3B2, NNMT, GDAP1L1, SLC44A3, PDIA6, NR2F2, LOC400499, CTDSPL, SP8, TSPAN1, MYLK4, MAP1A, TMEM128, PHEX, ACAT2, IGFBP6, ZNF474, TNFRSF10D, DLL4, NXPH3, NQO1, FER1L6, WDTC1, ABCA2, BMAL1, NGFR, SULT1A1, RNF43, RRAGC, ZFR2, KLK10, RBMS3, COL4A1, KATNAL2, NTMT1, THSD7B, SLC6A2, OLFML2B, ALDH3A1, RTL3, ENDOD1, HMGB3, DENND11, UXS1, CRYZ, POSTN, SPC24, COL9A1, ZNF205, MADCAM1, MCOLN1, SERINC5, ZNF140, VIM, CD8A, EMILIN3, ELOVL5, DNAH6, PRRT2, ODAPH, DLX4, SDS, PCDHB3, THBS2, CORT, ERAP2, CD46, AURKB, NPPB, HMGCS1, PTPRG, PI15, PTPRS, MRC2, NR1D2, DAG1, NUP210, ZNF627, PLD6, CALB1, RNF215, GPR19, PTGFRN, EPGN, RAB3A, ITGAM, HMGA1, SCN3A, TRMT9B, PHF24, SOBP, TMT1A, MAP3K19, ACOX2, MVD, FEM1A, NCBP2L, ZNF419, PDCL2, SLC47A2, TRIM50, GAL3ST1, CORIN, KLHDC8A, TBC1D8, SPINT1, GORAB, GDF9, CABP1, TPRG1, MSMO1, LAMA4, H2BC5, BASP1, PLAC8, PROZ, DHRS3, ANKUB1, DEPDC1B, ANXA8, P2RX6, TRMT2B, DNAJC5G, SCLY, EBF4, TSPAN9, SCN3B, NCF2, HIP1R, CDKN1A, GADD45G, CEACAM1, NEUROG2, ARSB, EOMES, THUMPD2, KDM7A, DOCK2, ACTG1, ALDH5A1, FAM20A, PLA2G12B, IGFBP2, REELD1, EEF1A1, C22orf23, SCN4A, DLX2, HEPACAM2, SLC39A8, CYTL1, TAGLN, SPOCD1, LIPG, MLC1, MMP19, NEURL1B, PLBD1, KIRREL3, PLEKHG6, SRPX, BTLA, PDGFRA, ALDH1L2, SLIT1, PNPLA1, EXOC3L2, GALNT16, ZC3H6, SNX16, EPHA4, YIPF7, NUF2, H2AZ2, CR1L, RAD9A, PTEN, ZNF596, SACK1G, CARMIL2, ESRRB, FRZB, NKPD1, EGLN3, ARHGAP11A, NOD2, MED26, NDRG3, POP1, CCM2L, C12orf60, FUCA1, RAB9B, VANGL1, AKR1B10, TTK, ZNF763, HRH1, CEBPZOS, ALDH16A1, CCDC63, TUBE1, DDIT3, LGSN, TMEM53, CAV1, CENPI, ZBTB10, PEMT, CALD1, BACE2, STK16, FGF21, B3GALT2, SLC43A1, NUDT17, TMSB10, TAPBPL, HHAT, MFGE8, ZDHHC11B, HSPA2, CMYA5, ACHE, SH3BGRL3, VANGL2, TMEM171, HERPUD1, CCDC102B, NLGN1, KRT17, VSNL1, NKD1, RARA, ZBTB48, PLCB2, CAMSAP3, HRK, CIT, SRPX2, PPP1R3G, IL34, MBOAT1, PBXIP1, NRP1, CGREF1, CIRSR, AOC2, RAP1GAP, ZNF581, PDZK1IP1, IGFBP7, VMP1, MRAP2, NMU, FGFR2, RUNDC3A, HNRNPA1, GOLIM4, ADORA1, ZNF501, MYEOV, MDM2, HK1, RPEL1, PPIA, PRDX4, CFAP54, DAPP1, USP50, ACVR1C, ARR3, PCDHGC3, GPC3, PSD3, SIX4, WNT5A, H2BC7, SAMSN1, PRDX1, ZNF230, ASPM, SH3GL3, SOHLH2, SPINK2, ZNF433, SLC25A35, GPC4, PFKFB3, SLC25A31, MROH8, CCDC154, CLK4, CAPG, CRTC2, CHAC1, RTN4RL2, NUTM2B, CENPU, MATN2, GPC1, KCNE1, RAB39B, CMTM2, IFNL2, CADPS, SYNPO2, CD70, RRM2, CAVIN3, KCNS3, ZNF560, UBB, TKT, MAP3K7CL, MAP3K6, LAMP5, TCEAL5, NECTIN1, STX11, TM4SF1, LMX1B, LOC102724023, G3BP1, CPEB1, PCDHGA10, TMEM79, H3C6, FDFT1, INHBE, FGR, LAMP3, BGN, PGD, KRCC1, RELB, GPR61, HOMER2, TMEM269, DCBLD2, ZNF563, NOTUM, RXRG, AURKA, RNASEK, CXCL10, FGF2, FLNA, NAPRT, PXDN, CHRNA9, TPTE2, KCNH4, CCBE1, SULT4A1, PWWP2B, SPP1, RAB31, CPA2, MXD3, SCUBE2, FMR1NB, TPM4, YPEL1, TMEM132E, TUBB6, ZIK1, UPK2, MICA, SQLE, RAC2, SLC67A1, RNF150, GALR2, CDON, CMTM7, FKBP10, LOC124904411, ESRP1, MSANTD7, ENTPD3, TBC1D16, INSM2, SRMS, MLLT11, RCAN2, ZNF57, KCNC1, HMGCR, COL26A1, SOD3, BCL2A1, CFAP53, ENTPD1, CAPNS1, LRRC46, CTH, INSL5, CAPN2, SLC25A15, SEMA3D, CDH13, HRNR, LOC102724159, ZBTB32, LDLR, SLIT2, RTL8C, ATP6V1E2, PYROXD1, PCDHGC5, SUMF1, FADS2, RNF145, RCHY1, SYT14, TIMP1, ATPSCKMT, HDAC4, PRSS27, BAMBI, ERICH5, RSPO2, CRB3, SUPV3L1, TBX19, PIGU, COL13A1, LMBR1, RMND1, IL12RB2, BMP6, RNF183, B4GAT1, TIPE1, SLC3A2, CDC25B, GDF5, SPRR2D, HELQ, FAM117A, PATL2, TSGA10, RHAG, ERG, DPYSL2, ENTPD5, CEP95, PAPPA, TMEM200C, PDGFRL, COCH, KYNU, DKK3, SLC12A5, ACTN1, DRC5, VPREB3, PCDHB7, CPNE4, NALF2, CCNA2, LYPD6, AGTR1, TCN2, SERPINI2, APOBR, PHF21B, SLC15A1, FNDC10, HAND1, CCDC184, NLRC4, PDLIM7, GPR150, H4C16, SPOCK1, ITGA3, SHISA3, EEF2K, WFIKKN2, DNAH7, HS6ST2, PRTG, NIM1K, ZKSCAN4, ECT2, GRPEL2, ULBP1, RBAK, CPVL, ZNF860, RGS8, THAP10, STXBP5L, KIAA0319, DBI, SAPCD2, HADH, ZCCHC12, CD79A, GTSE1, TCP10L, KANK3, HSP90AA1, ZNF844, FBLN1, TLNRD1, NAPSA, DUSP6, THAP1, MMP8, CCR10, DST, SHROOM2, MMP7, CYB5B, PXMP4, EDIL3, PMEPA1, MXRA7, DARS2, CSAG3, PAICS, ITGB4, AURKC, ANKRD55, AP1S3, PRMT9, SHMT2, KRT7, KCTD16, PDIA4, NLRP3, CCNP, TRIB3, ZBTB42, DUSP15, FUT3, LRRC17, MSI2, FAM194C, SYT9, PLIN3, SLC8A2, PLK1, TMEM45A, NOAZFP, PPM1E, MGMT, SLC25A47, RGS5, MLPH, CACNA1A, CHST8, PTPRF, CCDC30, CSPG4, SNAI1, DHCR24, NEK6, WDR64, MOXD1, CASTOR2, CATSPER3, DISP3, BRI3BP, NOMO3, P4HB, DMBT1, RSU1, LZTS1, NAGA, NIBAN2, INHBB, TEKT2, H2BC26, GAS2L1, CLEC2B, SYNC, CTSC, GALNT15, UBASH3B, ADAMTS1, C1orf162, OBI1, UBE2QL1, LOC102723996, ANK1, MYO9B, NEDD9, PARP8, IGSF11, PCDHB12, ATG10, F10, ZACN, EXTL3, ADAMTSL2, FBXW10, IQUB, CCND2, REEP1, SMIM11, ACTMAP, DNAJC27, PGAP3, ZNF317, CX3CR1, SLC7A7, REM2, LAMA5, CIMAP3, ERGIC1, S100A14, ADCY10, PLOD2, PCDHGA6, CACNA1G, ZNF367, KANK4, APCDD1, PLXND1, FGF17, ZNF670, BTD, ATP13A4, CFAP69, C3
